Paper: PMC12032902
Source: Rummagene, which extracts columns of genes from supplementary tables. Genes are given as human symbols even where the study used another organism, and not in the table's order.

Column: mmc4.pdf-0-Gene
Genes (27): ABCA4 AHI1 ARSG BBS2 BBS7 CEP78 CERKL CNNM4 EYS FAM161A HGSNAT INPP5E MT-ATP6 MT-ND1 MYO7A NR2E3 PDE6B RCBTB1 RDH12 RHO RP1 RP1L1 RP2 RPGR SDCCAG8 USH1C USH2A
